Source: Rummagene, which extracts columns of genes from supplementary tables. Genes are given as human symbols even where the study used another organism, and not in the table's order.

Genes (2383): AADAC, ABAT, ABCA12, ABCA2, ABCC10, ABCC5, ABCC6, ABHD12, ABHD17C, ABL2, ABLIM3, ABR, ACAD10, ACAD9, ACADL, ACAT1, ACBD4, ACHE, ACP2, ACP7, ACSL5, ACSM6, ACTA2, ACTB, ACTL6B, ACTMAP, ACTN1, ADAM12, ADAM19, ADAM33, ADAM8, ADAMTS1, ADAMTS14, ADAMTS17, ADAMTS18, ADAMTS4, ADAMTS5, ADAMTS8, ADAMTSL2, ADAMTSL3, ADAMTSL5, ADARB2, ADCY1, ADCY7, ADCYAP1R1, ADGRD1, ADGRF1, ADGRF3, ADGRG3, ADGRL2, ADGRV1, AEBP1, AGBL1, AGBL3, AGMO, AGPAT4, AGR3, AGT, AHCY, AHDC1, AHI1, AHNAK, AHNAK2, AHR, AIF1L, AIM2, AIRIM, AK4, AKAP12, AKAP19, AKAP6, AKAP7, AKR1B10, AKR1B15, AKR7A3, AKR7L, ALB, ALDH1A1, ALDH1L1, ALDH6A1, ALDOC, ALKAL2, ALKBH7, ALOX12B, ALX4, AMBN, AMBP, AMHR2, AMIGO2, AMN, AMOTL1, AMY1C, ANAPC16, ANGEL1, ANGPT2, ANGPTL2, ANKRD12, ANKRD13B, ANKRD24, ANKRD30BL, ANKRD33, ANKRD36, ANKRD53, ANLN, ANO1, ANOS1, ANPEP, ANTXR1, ANTXR2, ANXA1, ANXA10, ANXA13, ANXA2, ANXA8L1, ANXA9, AOC3, AOX1, AP1S3, APOBEC1, APOBEC2, APOBR, APOC1, APOE, APOH, APOL2, APOL4, AQP1, AQP12A, AQP8, ARAP3, AREG, ARHGAP22, ARHGAP25, ARHGAP26, ARHGAP27, ARHGAP4, ARHGAP42, ARHGAP9, ARHGDIB, ARHGDIG, ARHGEF1, ARHGEF10, ARL14, ARL4C, ARMC9, ARPC4-TTLL3, ARRDC2, ARSH, ARSL, ASAP2, ASB16, ASB2, ASGR1, ASPHD2, ASPM, ASPN, ASTL, ASTN2, ATAD2, ATG4B, ATM, ATMIN, ATOH8, ATOSB, ATP10A, ATP10B, ATP13A2, ATP1A3, ATP1A4, ATP1B3, ATP2B2, ATP2B3, ATP2C2, ATP4A, ATP7A, ATRNL1, AVP, AXDND1, AZGP1, AZU1, B3GALT4, B3GNT3, B3GNT5, B3GNT7, B4GALNT1, B9D1, BACE1, BAIAP2L2, BANF2, BANK1, BASP1, BATF, BATF3, BAX, BCAS1, BCAS3, BCAT1, BCAT2, BCL2A1, BDKRB1, BEGAIN, BEX1, BEX2, BEX5, BGN, BHLHA15, BHLHA9, BHLHE23, BHLHE40, BICRA, BIK, BIRC3, BIRC5, BLM, BLTP3B, BMAL2, BMP4, BMP7, BMP8A, BMPR2, BNC2, BNIP3, BNIP5, BOD1L1, BOD1L2, BORCS8, BPIFB2, BRAF, BRF1, BRSK2, BST1, BST2, BTBD16, BTG2, BTK, BTN1A1, BTNL3, BUB1, BUB1B, C11orf86, C11orf96, C15orf61, C16orf54, C19orf12, C19orf33, C19orf73, C1GALT1, C1QC, C1QTNF1, C1QTNF12, C1QTNF3, C1QTNF5, C1QTNF6, C1R, C1orf54, C1orf56, C20orf141, C20orf204, C21orf58, C2CD4B, C2CD4C, C4BPB, C5, C5orf58, C6, C8orf58, C9orf152, CA1, CA12, CA13, CA4, CA6, CABP5, CABYR, CACNA1C, CACNA1H, CACNB3, CACNG3, CADPS2, CALB2, CALCR, CALD1, CALML6, CALY, CAMK2N1, CAMK2N2, CAMSAP2, CAPG, CAPN5, CAPN8, CAPRIN2, CARD11, CARD9, CARMIL2, CARMIL3, CASKIN1, CASP3, CATIP, CATSPERG, CAVIN1, CBFA2T3, CBLB, CBLL2, CBR3, CBS, CBX7, CC2D1A, CCDC102B, CCDC110, CCDC14, CCDC141, CCDC172, CCDC196, CCDC33, CCDC57, CCDC68, CCDC69, CCDC74B, CCDC78, CCDC80, CCKAR, CCKBR, CCL13, CCL14, CCL16, CCL17, CCL18, CCL19, CCL20, CCL26, CCN1, CCN2, CCNB2, CCR7, CD109, CD1A, CD244, CD248, CD276, CD300A, CD300LF, CD3G, CD4, CD52, CD53, CD55, CD58, CD6, CD68, CD70, CDC14C, CDC25B, CDC42EP2, CDC7, CDCA2, CDCA5, CDCA7, CDCA8, CDCP2, CDH11, CDH13, CDH15, CDH17, CDH19, CDH2, CDH26, CDH3, CDH6, CDHR2, CDHR5, CDK1, CDK5R2, CDKN2B, CDKN3, CDR2L, CDT1, CDX1, CEACAM1, CEACAM19, CEACAM3, CEACAM5, CEACAM6, CEACAM7, CEBPB, CEL, CELA2A, CELA2B, CELA3A, CELA3B, CELF4, CELSR1, CEMIP, CENPF, CENPK, CENPM, CENPU, CENPW, CEP135, CEP170, CEP55, CERS4, CFAP68, CFAP74, CFH, CFHR3, CH25H, CHAC1, CHAT, CHID1, CHML, CHPF, CHRDL2, CHRM2, CHRM3, CHRNB1, CHST1, CHST13, CHST6, CIB4, CIDEC, CIITA, CILP2, CIMAP1B, CIMIP5, CIRBP, CISD3, CKMT1A, CKS2, CLCF1, CLDN10, CLDN11, CLDN18, CLDN19, CLDN23, CLDN4, CLDN6, CLDND2, CLEC11A, CLEC2D, CLHC1, CLIC3, CLIC5, CLMP, CLPS, CLPSL1, CLRN3, CLTB, CLU, CMA1, CMTM3, CMTM8, CNIH3, CNN1, CNN2, CNOT3, CNTNAP1, CNTNAP3, COA3, COCH, COG2, COL10A1, COL11A2, COL12A1, COL13A1, COL14A1, COL16A1, COL17A1, COL1A1, COL1A2, COL22A1, COL27A1, COL3A1, COL4A1, COL4A2, COL4A5, COL5A1, COL5A2, COL6A1, COL6A2, COL6A3, COL7A1, COL8A1, COL8A2, COL9A2, COMP, COQ8A, CORO1C, CORO2A, COTL1, COX6A2, COXFA4L3, CP, CPA1, CPA2, CPAP, CPB1, CPNE5, CPNE7, CPS1, CPT1C, CPXM2, CPZ, CRABP2, CRACR2A, CRAT, CRCT1, CRELD2, CRIP1, CRIP2, CRISPLD2, CRLF2, CRNN, CRTC1, CRYAA, CRYBG2, CSDC2, CSF2, CSF2RB, CSF3R, CSGALNACT2, CSPG4, CST1, CST2, CST6, CT47A11, CTBP2, CTH, CTHRC1, CTLA4, CTNNA2, CTNND2, CTRB1, CTRC, CTRL, CTSC, CTSE, CTSK, CTSV, CUX2, CUZD1, CXCL10, CXCL14, CXCL3, CXCL5, CXCL8, CXCL9, CXCR3, CXCR4, CXorf65, CYB561, CYB5A, CYB5R2, CYBB, CYP11A1, CYP1B1, CYP27B1, CYP27C1, CYP2B6, CYP2C18, CYP2C19, CYP2C9, CYP2S1, CYP3A5, CYP3A7, CYP4F12, CYP4F3, CYP7A1, CYS1, CYTH3, DAB1, DACT1, DACT3, DAP, DAPL1, DAPP1, DCAF4L2, DCBLD2, DCDC2, DCN, DCSTAMP, DCTN1, DCUN1D2, DDR2, DDTL, DDX60, DDX60L, DEDD, DEFB4A, DENND3, DEPDC1, DGKA, DHRS12, DHRS9, DHX30, DIAPH3, DIO2, DIO3, DIP2C, DIRAS1, DIRAS3, DKK1, DKK3, DLGAP5, DLK2, DLX5, DMD, DNAH14, DNAH2, DNAH6, DNAJB9, DNAJC2, DNAJC4, DNAL4, DNASE1, DNASE1L2, DOCK10, DOCK11, DOCK3, DOCK6, DOT1L, DPEP1, DPF1, DPF3, DPP10, DPP6, DPYSL3, DPYSL4, DQX1, DSC2, DSE, DSG3, DST, DTL, DTNA, DTX1, DUOX1, DUOX2, DUSP15, DUSP5, DUX4, E2F1, E2F2, E2F3, E2F7, ECE2, ECHDC3, ECI2, ECM1, ECM2, EDIL3, EDNRA, EFNB1, EFNB2, EFS, EGF, EGFL6, EGLN3, EGR2, EGR3, EHBP1L1, EIF3L, EIF4EBP1, ELANE, ELAPOR1, ELF3, ELF4, ELMOD3, EMB, EMP1, EMP3, ENKD1, ENO2, ENPP1, ENTPD1, ENTPD2, ENTPD3, EPB41L4B, EPCIP, EPHA2, EPHA4, EPHB3, EPHX1, EPHX2, EPHX4, EPO, EPS8, EPS8L1, EPS8L3, EPSTI1, ERBB4, ERC2, ERCC2, EREG, ERN2, ERO1B, ERP27, ERP29, ETV1, ETV2, EVI2A, EVI2B, EVX1, EXOC3L1, EXOC3L4, EYA1, EYS, F11, F2R, F2RL2, F3, FA2H, FABP6, FAM120C, FAM131C, FAM168B, FAM174B, FAM181B, FAM185A, FAM20A, FAM219A, FAM222B, FAM234A, FAM25A, FAM3B, FAM3D, FAM43B, FAM9B, FANCD2, FANCI, FAP, FAT1, FBLL1, FBLN2, FBN1, FBP2, FBXL18, FBXL2, FBXL7, FBXO2, FBXO32, FBXW12, FCHO1, FCRL1, FDCSP, FERMT1, FETUB, FFAR3, FGD5, FGD6, FGF1, FGF12, FGF2, FGFBP1, FGFR3, FGFR4, FGGY, FGL1, FHL2, FHOD3, FICD, FIGNL2, FIMP1, FITM1, FKBP11, FLNA, FLRT3, FLT3, FMNL2, FN1, FN3K, FNDC1, FNDC11, FOLH1, FOSB, FOSL2, FOXA1, FOXA3, FOXB1, FOXD1, FOXE3, FOXF2, FOXI3, FOXJ1, FOXL1, FOXM1, FOXQ1, FOXS1, FRG2, FRMD5, FRMD6, FRMPD3, FRYL, FSCN1, FSD1, FSTL1, FSTL3, FTCDNL1, FUNDC2, FUT1, FUT3, FUT6, FXYD1, FXYD2, FXYD3, FXYD5, FYB1, G0S2, GABRP, GALNT5, GALNT9, GALR2, GALT, GAMT, GAP43, GAREM1, GARIN5B, GAS2, GATA3, GATA4, GATM, GBP2, GBP3, GBP5, GCAT, GCM1, GCNT1, GCNT3, GDA, GDF10, GDPD4, GDPGP1, GEM, GFPT2, GFRA1, GGACT, GGT5, GGT6, GGT7, GHRH, GHRL, GHSR, GIGYF1, GINS1, GIPR, GJB1, GJB2, GJB3, GJB4, GJB5, GJC2, GLI1, GLI2, GLI3, GLIPR1, GLS2, GLT8D2, GLYATL3, GML, GMNN, GNAI2, GNAO1, GNB4, GNLY, GNMT, GOLGA6L7, GOLGB1, GP2, GP9, GPA33, GPBAR1, GPC6, GPCPD1, GPHA2, GPHB5, GPNMB, GPR132, GPR161, GPR171, GPR25, GPR4, GPR50, GPR68, GPR87, GPR88, GPRC5A, GPRC5C, GPSM1, GPSM2, GPT2, GPX2, GPX8, GRAMD1B, GREM1, GRHL1, GRHL2, GRIN2D, GRIP2, GRK5, GRN, GRPR, GSDMB, GSG1, GSTA2, GSTA5, GSX1, GTSE1, GUCA1C, GZMK, H1-1, H1-5, H2AB2, H2AC13, H2AC17, H3C15, H3C2, HAAO, HAND2, HAPLN3, HAPSTR1, HAS1, HBEGF, HBQ1, HBZ, HCAR3, HCN1, HDC, HELLS, HENMT1, HES2, HES6, HFE, HHIPL1, HHLA2, HIC1, HIF1A, HIF3A, HINT2, HJURP, HK2, HKDC1, HLA-A, HLA-DQB1, HLA-DRB1, HLA-DRB5, HLA-F, HLA-G, HM13, HMG20B, HMGA1, HMGA2, HMHB1, HMMR, HMX1, HNRNPU, HOGA1, HOMER2, HOMER3, HOPX, HOXA10, HOXA13, HOXA3, HOXA9, HOXB2, HOXB3, HOXB5, HOXB6, HOXB9, HOXC4, HOXC6, HOXC8, HOXC9, HPGD, HPN, HR, HRC, HRH2, HS3ST1, HS6ST2, HS6ST3, HSD11B1, HSD17B6, HSD17B8, HSH2D, HSPA5, HSPA6, HSPB2, HSPB9, HSPG2, HTR3E, HTRA3, HTRA4, HYDIN, HYKK, HYOU1, IAPP, IBSP, ICAM1, ICMT, ID1, IER5, IER5L, IFI16, IFI27, IFI44, IFI44L, IFI6, IFIT3, IFITM1, IFNAR2, IFT20, IGF2BP3, IGFBP1, IGFBP2, IGFBP3, IGFBP4, IGFBP5, IGFBP7, IGFBPL1, IGFL2, IGFN1, IGSF3, IGSF6, IHH, IKZF1, IL10RA, IL11, IL15, IL18R1, IL1R1, IL1R2, IL1RAP, IL1RN, IL20RB, IL21R, IL22RA1, IL23A, IL27, IL2RA, IL36R, IL4I1, IL7R, IMPA2, INAVA, INF2, INHA, INHBA, INHBB, INKA2, INMT, INPP4B, INPP5D, INTU, IPO11, IQCJ-SCHIP1, IQGAP3, IQSEC2, IQSEC3, IRAG1, IRAK3, IRF7, IRX5, ISG15, ISLR, ISM1, ITGA1, ITGA10, ITGA11, ITGA2, ITGA2B, ITGA3, ITGA4, ITGAX, ITGB1BP2, ITGB3, ITGB4, ITGB6, ITGBL1, ITIH3, ITIH6, ITLN2, ITPR3, ITPRID1, ITPRIP, IYD, IZUMO4, JADE1, JAK3, JAML, JMJD1C, JPT1, JUP, KANK3, KANK4, KATNB1, KAZALD1, KCNC3, KCND2, KCNE2, KCNH3, KCNJ16, KCNJ2, KCNJ5, KCNJ8, KCNK1, KCNK3, KCNK9, KCNMB1, KCNMB4, KCNN4, KCNQ2, KCNQ3, KCTD16, KCTD19, KIAA1210, KIAA1549L, KIF11, KIF14, KIF17, KIF1A, KIF23, KIF26A, KIF26B, KIF4A, KIF6, KIR3DL1, KIRREL1, KIRREL2, KITLG, KLB, KLF1, KLF11, KLF12, KLF2, KLF5, KLF7, KLHDC7B, KLHL25, KLHL29, KLHL38, KLHL6, KLK1, KLK2, KLK4, KLK6, KLK7, KLK8, KLRG1, KLRG2, KNL1, KNTC1, KPNA2, KPNA7, KRABD5, KRT14, KRT16, KRT17, KRT19, KRT23, KRT28, KRT3, KRT5, KRT6A, KRT6B, KRT6C, KRT73, KRT74, KRT78, KRT83, KRT85, KRT9, KRTAP1-3, KRTAP10-10, KRTAP10-12, KRTAP10-6, KRTAP10-8, KRTAP11-1, KRTAP12-1, KRTAP12-4, KRTAP13-1, KRTAP19-2, KRTAP2-1, KRTAP23-1, KRTAP3-1, KRTAP4-3, KRTAP4-7, KRTAP5-11, KRTAP5-4, KRTAP6-3, KRTAP9-1, KY, KYNU, LAIR1, LAMA3, LAMA4, LAMB3, LAMC2, LAMP5, LARGE2, LAYN, LBH, LCE1A, LCE1C, LCE1E, LCK, LCN2, LCP2, LEF1, LEFTY1, LEMD1, LENG8, LENG9, LGALS1, LGALS2, LGALS3, LGALS7, LGALS9C, LGI3, LHB, LHX3, LIF, LILRA4, LILRB3, LIMA1, LIMD1, LIMD2, LIME1, LIMS2, LIN9, LIPH, LKAAEAR1, LMAN1L, LMF2, LMO3, LMO7, LMOD1, LMTK3, LOX, LOXL1, LOXL2, LOXL3, LPA, LPAR6, LPP, LRFN1, LRFN2, LRFN4, LRIG1, LRP1, LRP3, LRP8, LRPAP1, LRRC15, LRRC32, LRRC3C, LRRC66, LRRC8A, LRRD1, LRRFIP1, LSP1, LST1, LTB, LTBP1, LTBP2, LTK, LUM, LURAP1, LXN, LY6D, LY6E, LY6G6D, LY6K, LY75, LYNX1, LYPD5, LZTS1, MAB21L2, MAB21L4, MACC1, MACROD1, MAD2L2, MAFA, MAGEA6, MAGEB17, MAGEB5, MAJIN, MAL2, MALL, MAMSTR, MANEAL, MAP1B, MAP3K8, MAP4K4, MAP6D1, MAP7D1, MAPK11, MAPK8IP1, MARCKSL1, MARK4, MARVELD1, MAST2, MAST4, MAT1A, MATN3, MATN4, MAVS, MBD3L1, MBOAT1, MBOAT2, MC1R, MC2R, MCEMP1, MCFD2, MCOLN3, MCUB, MDFI, MDGA1, MDK, MEDAG, MEFV, MEGF6, MEI1, MELK, MESP1, MET, MEX3A, MEX3D, MFAP5, MFGE8, MFSD2A, MFSD6L, MGAT3, MGAT4A, MGLL, MGP, MIA, MIA3, MICAL1, MICALL2, MICB, MICOS10-NBL1, MILR1, MIOX, MIS18BP1, MIXL1, MKI67, MKLN1, MLPH, MLST8, MLYCD, MME, MMP1, MMP10, MMP11, MMP12, MMP14, MMP17, MMP19, MMP2, MMP23B, MMP3, MMP7, MMP9, MND1, MNMIP1, MOAP1, MOB1B, MOCS3, MOG, MOGAT3, MON1B, MOS, MOV10L1, MOXD1, MPV17L, MPZL2, MRC2, MRGPRF, MRNIP, MRPL45, MRPS27, MS4A14, MSH5, MSLN, MSN, MSRB1, MSRB3, MST1R, MT-ND6, MT1F, MT1G, MT1H, MT1X, MTMR11, MTUS2, MUC13, MUC16, MUC17, MUC4, MUCL3, MX1, MX2, MXD1, MXRA8, MYB, MYBL1, MYBPC3, MYCL, MYEOV, MYH11, MYH7, MYL9, MYLK, MYLK2, MYMK, MYO15B, MYO1A, MYO1E, MYO1F, MYOF, MYOZ3, MYRIP, NABP1, NALCN, NALF1, NAMPT, NANOS2, NBPF6, NCF2, NCR1, NDC80, NECTIN4, NEDD4L, NEDD9, NEK2, NES, NET1, NETO1, NEURL1B, NEURL3, NEUROG3, NFATC4, NFE2L3, NGB, NHERF4, NHS, NIBAN1, NINJ2, NIP7, NKX1-2, NKX3-2, NLE1, NLRC3, NME9, NMNAT3, NMS, NMU, NNMT, NOBOX, NOD1, NOD2, NOG, NOMO1, NOTCH3, NOX4, NPB, NPHS1, NPIPB15, NPM2, NPPA, NPR3, NPSR1, NPTX1, NPTX2, NQO1, NR0B2, NR1I2, NR1I3, NR5A2, NRCAM, NREP, NRG3, NRG4, NRP2, NRTN, NSMF, NT5C2, NT5E, NTM, NTRK2, NUAK1, NUCB2, NUDT10, NUDT8, NUF2, NUMBL, NUSAP1, NYX, OAS1, OAS2, OASL, ODAM, ODF4, OGFOD2, OLFM1, OLFM4, OLFML2B, OLR1, OPN1MW, OPRL1, OR10A5, OR10H2, OR13H1, OR1D5, OR1E1, OR1L3, OR1L6, OR1S2, OR2B11, OR2B6, OR2M3, OR2M7, OR51B6, OR56A4, OR5A1, OR5F1, OR5H1, OR5K3, OR5L2, OR6K3, OR7E24, OR8B8, OR8H3, OR9Q1, OSBPL10, OSBPL1A, OSBPL3, OSCAR, OSM, OXTR, P2RX1, P2RY2, P2RY6, P3H2, P4HB, PABPC1L2B, PABPC4, PACSIN1, PACSIN2, PADI1, PAH, PAIP2B, PAK1, PALLD, PALM, PANX2, PAQR7, PARD6A, PARM1, PARP14, PARPBP, PATL2, PAX2, PAX9, PBK, PBX4, PCBD1, PCDH1, PCDH11X, PCDH7, PCDHGB1, PCK2, PCP4L1, PCSK5, PCYT1B, PDCD4, PDCD7, PDE4A, PDE4B, PDGFRB, PDIA2, PDIA6, PDK4, PDLIM4, PDLIM7, PDPN, PDSS2, PDZK1, PEBP4, PELI2, PEX7, PFDN6, PFKP, PGA3, PGBD4, PGBD5, PGF, PGLYRP1, PGM2L1, PGP, PHACTR3, PHACTR4, PHGDH, PHGR1, PHLDA2, PHOSPHO1, PHTF2, PHYHD1, PHYHIP, PHYHIPL, PI15, PI3, PIEZO1, PIF1, PIGP, PIGR, PIK3IP1, PIM1, PITX1, PITX3, PIWIL2, PIWIL3, PKDCC, PKIA, PKM, PKP3, PLA2G1B, PLA2G4E, PLA2G7, PLAAT2, PLAAT4, PLAAT5, PLAC8, PLAC9, PLAG1, PLAT, PLAU, PLAUR, PLCB2, PLCE1, PLCH2, PLD6, PLEK2, PLEKHG1, PLEKHG2, PLEKHG5, PLEKHN1, PLEKHO1, PLIN5, PLOD2, PLPP4, PLPP5, PLS1, PLTP, PLXDC2, PLXNA2, PLXNC1, PM20D1, PMAIP1, PML, PMP22, PNLIP, PNLIPRP1, PNPLA2, PNPLA3, PNPLA5, PODNL1, POF1B, POLE, POLM, POLR2H, POM121L12, PON2, POSTN, POU2F2, PPA2, PPARD, PPARG, PPDPF, PPEF2, PPIG, PPM1L, PPP1R14C, PPP1R18, PRAC2, PRADC1, PRAG1, PRAM1, PRCD, PRDM1, PRDM13, PRDX4, PRKCG, PRKCI, PRLR, PRM2, PROB1, PROC, PRODH, PROSER3, PRPF40B, PRPS1, PRR21, PRR23B, PRRT2, PRRX1, PRRX2, PRSS1, PRSS16, PRSS2, PRSS22, PRSS3, PRSS36, PRSS58, PRY2, PSAPL1, PSAT1, PSCA, PSD4, PSKH2, PSMD6, PSORS1C1, PSPN, PTAFR, PTF1A, PTGDS, PTGER2, PTGER4, PTGIR, PTGIS, PTGS2, PTK6, PTMA, PTPN12, PTPN22, PTPN7, PTPRC, PTPRE, PTPRH, PTPRR, PTTG1, PTTG2, PXDN, PXMP2, PYGL, PYHIN1, QPRT, RAB23, RAB26, RAB31, RAB34, RAB3D, RAB42, RAB7B, RABL2A, RACGAP1, RAD51, RAD54L, RADIL, RAI1, RAI14, RALYL, RAMP1, RAPGEFL1, RARRES1, RARRES2, RASA4, RASAL2, RASAL3, RASGEF1A, RASGRP2, RASL10A, RASSF2, RAVER1, RBAK-RBAKDN, RBMS1, RBMS2, RBMY1B, RBP1, RBPJL, RCL1, RCN3, RECQL, RECQL4, REEP1, RELB, REPS2, RESF1, RET, RETN, RETREG1, RFLNA, RFPL4A, RFTN1, RGN, RGR, RGS1, RGS16, RHBDD3, RHBDL1, RHBDL2, RHBG, RHOA, RHOH, RHPN1, RIMS1, RIMS4, RIN1, RNASE1, RND3, RNF126, RNF17, RNF183, RNF186, RNF19B, RNF212, RNF32, ROCK1, ROPN1L, ROR2, RORC, RPH3AL, RPL29, RPL3L, RPL5, RPS14, RPS29, RPS6KA2, RPS6KL1, RRAD, RSAD2, RSL1D1, RSPH6A, RSPH9, RTKN2, RTN4RL2, RTP4, RUBCN, RUFY4, RUNX1, RUNX2, S100A10, S100A11, S100A12, S100A14, S100A16, S100A2, S100A3, S100A4, S100A5, S100A6, S100P, S1PR4, SAA1, SAA2, SACK1B, SACK1D, SACK1E, SAMD4A, SAMD9, SAMD9L, SAMSN1, SARDH, SAT1, SBK2, SCAMP5, SCARF2, SCD, SCD5, SCEL, SCGB1C1, SCGB1D1, SCGB1D2, SCGB3A1, SCHIP1, SCIN, SCLY, SCN5A, SCTR, SDC1, SDCBP2, SDR16C5, SEC11C, SEC13, SEC14L2, SEC23B, SEC31B, SEL1L, SELL, SELP, SELPLG, SEMA3C, SEMA3F, SEMA6C, SEMA7A, SERP1, SERPINA1, SERPINA4, SERPINA5, SERPINA6, SERPINB3, SERPINB4, SERPINB5, SERPINB9, SERPINE1, SERPINE2, SERPINH1, SERPINI1, SERPINI2, SETDB1, SEZ6, SFN, SFRP2, SFRP4, SFRP5, SFTA2, SFTPD, SFXN2, SFXN5, SGCD, SGIP1, SGPP2, SH2D5, SH3KBP1, SH3PXD2A, SH3YL1, SHANK1, SHC3, SHFL, SHISA2, SHISA4, SHISA5, SHISA7, SHISA8, SIDT2, SIGLEC14, SIM1, SIX1, SKAP2, SKIL, SLAMF8, SLC13A5, SLC16A10, SLC16A11, SLC16A12, SLC16A13, SLC16A3, SLC16A4, SLC16A5, SLC16A6, SLC17A7, SLC17A9, SLC18A1, SLC1A1, SLC1A2, SLC1A4, SLC20A1, SLC22A23, SLC22A31, SLC22A4, SLC22A8, SLC23A3, SLC24A3, SLC25A15, SLC25A20, SLC25A22, SLC25A45, SLC25A47, SLC2A1, SLC2A11, SLC2A14, SLC2A3, SLC2A5, SLC30A2, SLC34A3, SLC35E1, SLC36A3, SLC37A1, SLC37A2, SLC37A4, SLC38A3, SLC38A5, SLC39A5, SLC39A8, SLC3A1, SLC41A1, SLC41A3, SLC43A1, SLC44A4, SLC45A3, SLC4A1, SLC4A11, SLC4A4, SLC5A1, SLC5A6, SLC66A2, SLC6A14, SLC6A17, SLC6A19, SLC6A6, SLC7A2, SLC7A4, SLC8A2, SLC9A5, SLC9B2, SLCO4A1, SLFN13, SLITRK6, SLPI, SMAD5, SMC4, SMC6, SMIM15, SMIM5, SMPD3, SMPDL3B, SMR3A, SNAI1, SNCAIP, SNCB, SNTG2, SOAT2, SOX11, SOX2, SOX30, SP140, SP6, SP8, SPACA3, SPAG4, SPAG5, SPARC, SPATA21, SPATA31A3, SPC25, SPCS1, SPCS3, SPDEF, SPECC1, SPEM1, SPINK1, SPINK5, SPINT3, SPIRE2, SPNS1, SPOCD1, SPOCK1, SPOCK2, SPON1, SPON2, SPRR1A, SPRR1B, SPRR2D, SPSB1, SPSB4, SPTLC3, SPX, SQLE, SRGAP2, SRGAP2B, SRM, SRPRB, SRPX2, SSC4D, SSC5D, SSR1, SSR2, SSR4, SSTR3, SSX2, SSX3, ST6GAL2, ST6GALNAC1, ST6GALNAC4, ST7, STAC2, STARD4, STAT6, STC2, STEAP3, STIL, STING1, STK31, STK32C, STMN2, STON1, STPG3, STRA6, STRC, STX1A, STX1B, STXBP6, STYK1, SULF1, SULF2, SULT1C2, SULT2B1, SUPT3H, SUSD2, SUSD4, SV2B, SV2C, SYBU, SYCN, SYNDIG1, SYNE1, SYNGR1, SYNGR4, SYNPO2, SYPL2, SYT12, SYT13, SYT14, SYT15, SYT2, SYT3, SYT8, SYTL1, SYTL2, SYTL3, TAAR2, TAAR5, TAAR8, TACC3, TACSTD2, TAFA5, TAGLN, TAOK2, TAP1, TAP2, TARP, TAS1R3, TAS2R31, TAS2R43, TBC1D10C, TBC1D2, TBC1D24, TBC1D3, TBKBP1, TBX15, TBX2, TBX3, TCEA3, TCEANC2, TCF4, TCN1, TCP10L, TDRD10, TDRKH, TECTA, TEDC1, TENT5C, TEP1, TEX11, TFE3, TFF1, TFF3, TGFA, TGFB2, TGFBI, TGFBR1, TGM2, THBS1, THBS2, THY1, TIAM2, TIE1, TIMP1, TIMP2, TIMP3, TLCD3B, TLDC2, TLR4, TLR5, TM4SF18, TM4SF5, TM6SF1, TM7SF2, TMBIM6, TMC5, TMC6, TMC7, TMC8, TMED6, TMEM119, TMEM130, TMEM132A, TMEM132E, TMEM151B, TMEM154, TMEM158, TMEM179, TMEM200A, TMEM221, TMEM233, TMEM255B, TMEM266, TMEM44, TMEM45B, TMEM52, TMEM95, TMEM97, TMPRSS15, TMPRSS3, TMPRSS4, TMSB10, TMT1A, TNC, TNFAIP2, TNFAIP3, TNFAIP6, TNFRSF10D, TNFRSF11B, TNFRSF14, TNFRSF21, TNFRSF25, TNFRSF6B, TNFSF11, TNFSF13B, TNFSF4, TNFSF9, TNK2, TNNC1, TNNC2, TNNI2, TNNT1, TNR, TNRC18, TNS4, TONSL, TOP2A, TOR2A, TOR4A, TPBG, TPD52L1, TPM2, TPM4, TPP1, TPR, TPRN, TPRX1, TPST2, TPX2, TRAF3IP3, TRANK1, TRAPPC14, TREM1, TRIM15, TRIM22, TRIM29, TRIM31, TRIM46, TRIM50, TRIM59, TRIM69, TRIO, TRIP13, TRPC1, TRPM3, TRPS1, TSGA13, TSHZ2, TSHZ3, TSKU, TSLIG2, TSPAN1, TSPAN14, TSPAN5, TSPAN8, TSTD1, TTC31, TTLL9, TTYH1, TUBA3D, TUBB3, TUBB6, TUBB8, TUSC1, TWIST1, TWIST2, TYMS, UACA, UBD, UBE2C, UBE2T, UBE3D, UBL4B, UGT1A6, UGT1A8, UGT2B10, UGT2B7, UHRF1, ULBP2, UNC13D, UNC5A, UNC5B, UPK3B, UQCC1, USH1G, USP17L2, UVSSA, VASP, VAV1, VAV3, VCAN, VCY, VDR, VEGFC, VEPH1, VGLL1, VILL, VIPR2, VNN1, VPS53, VSIG1, VSIG2, VSTM2L, VTCN1, WASHC2C, WDFY4, WDHD1, WDR86, WDR90, WDR93, WFDC2, WIPF1, WNK2, WNT10A, WNT2, WNT7B, XAF1, XBP1, XCR1, XDH, XK, XRCC4, YIF1B, YIPF2, YJEFN3, YY2, ZAN, ZBED2, ZBTB1, ZBTB46, ZC2HC1B, ZC3HAV1L, ZEB1, ZEB2, ZFHX4, ZFP36, ZFP36L1, ZFPM2, ZFTA, ZG16, ZG16B, ZGRF1, ZNF205, ZNF215, ZNF224, ZNF236, ZNF267, ZNF329, ZNF365, ZNF462, ZNF469, ZNF488, ZNF496, ZNF503, ZNF521, ZNF532, ZNF544, ZNF592, ZNF630, ZNF703, ZNF710, ZNF80, ZNF83, ZNF843, ZNG1F, ZNHIT2, ZSCAN1, ZSWIM4, ZWINT, ZXDA
Column: 12885_2020_6533_MOESM1_ESM.xls-GSE60979-Gene_symbol

Paper: PMC6995241 (part 2 of 3)
